Source: Rummagene, which extracts columns of genes from supplementary tables. Genes are given as human symbols even where the study used another organism, and not in the table's order.

Genes (30): CD58 TBXT ANPEP ITGAV CD14 CD9 ITGB1 PROCR PTGFRN CD40 ICAM1 CD55 ITGA1 ITGB2 ITGA2 ITGA5 CD44 OCA2 ITGA6 ITGA3 ITGA4 DPP4 CD36 ICAM3 MME B3GAT1 CD46 CD47 CD4 TNFRSF8
Column: srep21507-s4.xls-Table_S4_CD_markers-Table_S4_CD_markers_detected_by_RNA_R_and_PROT_P
Caption: Supplementary Table S3

Genes (25): DPP4 ANPEP CD14 ICAM1 CD40 CD36 CD4 CD44 CD46 CD9 ITGAV SLC6A7 CD55 ITGB2 ITGA6 TNFRSF8 CD58 ICAM3 CD47 ITGA2B ITGB1 ITGA5 ITGA1 MME B3GAT1
Column: srep21507-s4.xls-Table_S4_CD_markers-Unnamed_1
Caption: Supplementary Table S3

Genes (27): LAMP2 CD99 LAMP1 ITGB4 SLC44A1 ICAM2 SLC7A5 CD63 TFRC SEMA7A CD68 VCAM1 ENG THY1 FAS LRP1 CD72 ITGAE IGSF8 SEMA4D CD74 NT5E CD59 CD81 CD82 PLAUR ITGB3
Column: srep21507-s4.xls-Table_S4_CD_markers-Unnamed_6
Caption: Supplementary Table S3

Genes (24): IGSF8 CD72 TFRC ITGB3 CD74 LAMP2 NT5E VCAM1 FAS LAMP1 LRP1 ITGAE CD82 CD81 THY1 ITGB4 CD59 ICAM2 SEMA4D CD99 SEMA7A CD68 CD63 PLAUR
Column: srep21507-s4.xls-Table_S4_CD_markers-Unnamed_7
Caption: Supplementary Table S3

Genes (28): PDGFRA LIFR BSG PVR IFNGR1 CD109 NECTIN3 NECTIN2 IL1R1 PTPRJ ACE BST1 MCAM NECTIN1 TNFRSF1B PROM1 PDGFRB ADAM17 TNFRSF1A CD164 SDC1 IL6ST CD151 F3 IL7R IL4R KIT ADAM10
Column: srep21507-s4.xls-Table_S4_CD_markers-Unnamed_12
Caption: Supplementary Table S3

Genes (25): CD109 IL1R1 LIFR IFNGR1 IL7R PVR NECTIN2 F3 BSG KIT ACE MCAM SDC1 ADAM17 ADAM10 TNFRSF1B IL4R BST1 IL6ST NECTIN1 PROM1 CD151 TNFRSF1A CD164 PTPRJ
Column: srep21507-s4.xls-Table_S4_CD_markers-Unnamed_13
Caption: Supplementary Table S3

Genes (28): TLR3 BCAM L1CAM SIRPA TNFRSF12A CD248 LY9 IL13RA1 PDCD1LG2 IGF2R IGF1R CD276 TNFRSF10A TNFRSF10D MELTF MRC2 TEK CD200 TNFRSF10B ALCAM IL17RA DDR1 HMMR GYPC TNFRSF14 BTN3A1 INSR PRNP
Column: srep21507-s4.xls-Table_S4_CD_markers-Unnamed_18
Caption: Supplementary Table S3

Genes (24): L1CAM TNFRSF14 TNFRSF10D CD200 IGF2R TLR3 PRNP TNFRSF12A HMMR GYPC PDCD1LG2 BCAM TNFRSF10B INSR MELTF CD276 DDR1 LY9 TNFRSF10A ALCAM CD248 IGF1R MRC2 IL17RA
Column: srep21507-s4.xls-Table_S4_CD_markers-Unnamed_19
Caption: Supplementary Table S3

Genes (25): JAM2 PTGDR2 CDH2 FGFR4 KDR EPCAM CDCP1 SDC2 CD320 FZD4 NRP1 FGFR2 FGFR1 BST2 JAG1 TNFRSF21 EVI2B BMPR1A TLR4 F11R FGFR3 ERBB2 CDH1 ATP1B3 LEPR
Column: srep21507-s4.xls-Table_S4_CD_markers-Unnamed_24
Caption: Supplementary Table S3

Genes (24): CD320 EVI2B BST2 CDH2 JAM2 FGFR1 ATP1B3 F11R CDH1 BMPR1A TLR4 FGFR2 FGFR3 ERBB2 LEPR NRP1 CDCP1 KDR SDC2 JAG1 FGFR4 TNFRSF21 PTGDR2 FZD4
Column: srep21507-s4.xls-Table_S4_CD_markers-Unnamed_25
Caption: Supplementary Table S3

Paper: PMC4746666
